Source: Rummagene, which extracts columns of genes from supplementary tables. Genes are given as human symbols even where the study used another organism, and not in the table's order.

Genes (7): MT3 SP1 SP2 SP3 SP4 SP5 SP6
Column: 42003_2025_8580_MOESM3_ESM.xlsx-Fig2D-Unnamed_1; 42003_2025_8580_MOESM3_ESM.xlsx-Fig2M-O-Peak_evoked_df_f_z_at_CS_onset_and_offset; 42003_2025_8580_MOESM3_ESM.xlsx-Fig2M-O-Unnamed_10; 42003_2025_8580_MOESM3_ESM.xlsx-Fig3A_E_I-Fig_3A_-_Averaged_Freezing; 42003_2025_8580_MOESM3_ESM.xlsx-Fig3D_H_L-Unnamed_0; and 3 more

Paper: PMC12316919
